Paper: PMC8140973
Source: Rummagene, which extracts columns of genes from supplementary tables. Genes are given as human symbols even where the study used another organism, and not in the table's order.

Column: 253_2021_Article_11314.nxml--Abbr
Caption: reactions suggesting a very ancient origin of the PPP in evolution (Bräsen et al. 20**1**)  Presence of the PPP enzymes among the three domains (Soderberg 2005; Oost and van der Siebers 2007)PHIHPSG6PDH6PGL6PGDHRPIRPETKLTAL
Genes (5): GPI, H6PD, TXK, RPE, RPIA
